Paper: PMC12742782
Gene lists read by software from the paper's tables and supplementary files (Rummagene). Names were converted to human gene symbols, whatever the organism studied; row order is not kept.

Column: pone.0324689.s009.xlsx-top_markers_mt25_dim14r0_1-Supplementary_table_2_The_top_20_markers_of_clusters
Genes (177): SOX6 NPTX1 SYN2 SV2B DNER RNASET2 SLC17A7 KANK1 PLEKHH1 GPNMB TAC1 GFAP TF TNR VIP CNP CADPS GAD1 FN1 C3 SLC1A2 CALB2 IPCEF1 STMN2 DIRAS2 SMOC1 CNTN2 CSPG4 COL5A3 CLDN5 GJA1 FGFR3 HPCAL1 ATP2B1 LAMP2 SLC8A1 PTPRT SLC6A1 ZNF385D SEMA3E CD74 LAPTM5 GLUL CHGA RGS12 MBP PCDH15 MAF TLR2 SAT1 ATP1B2 A2M ADGRV1 SDC4 EPN2 RYR2 BCAN CCDC50 CLSTN2 RELN RGS1 VCAN RORB SLC11A1 ADARB2 SYT1 PTH1R ENC1 AQP4 CELF2 MAFB ARL4C FBXW7 SLC14A1 OLIG1 SNCA F3 EDIL3 KIT PODXL FERMT1 SORBS2 CNR1 SCD PROX1 TBR1 BSG HHIP NRIP3 ATP1A2 STXBP1 PTPRZ1 SNAP25 ZFP36L2 CST3 PRKCB NR2F2 SYNPR HS6ST3 TUBA1B CLDN11 PTK2B CXCL14 MOG TSHZ2 NRGN GPR17 SPP1 IFITM3 DENND3 ADAM28 SEMA5A LHX6 PLP1 COL9A1 SLC44A1 THSD7A LRP1B XKR4 PDGFRA BASP1 SLC7A5 SNX22 LRATD1 LPAR6 FYB1 SOX9 SLIT2 MYRF CAMK2A RAB3B ITIH5 DCLK1 SSBP3 HLA-E CLDND1 SLC1A3 APOLD1 GAD2 LRP8 B2M ANK1 RALYL ARHGAP29 RGS5 MT2A SLC2A1 MAP1B CERCAM PTPRC EPAS1 SLCO2B1 FLT1 PHLDA1 APOE RHBDF2 TIMP3 ELAVL4 ST18 MOBP CSF1R CNTNAP3B CHN1 ZFP36L1 R3HDM1 PHYHIP ELAVL2 CPLX1 ERBB4 SRGAP2 OLFM1 TESPA1 KCNC2 CELF4 DTNA DUSP1 TMEM144

Column: pone.0324689.s011.xlsx-F2_degPAC-Unnamed_8
Genes (657): LANCL1 RPL36A PIGQ RAB3A SV2A PIP4K2A ARGLU1 HP1BP3 MAPK8IP2 ZNF385D ZCCHC24 PCDH9 ALKBH5 LMO3 RNF11 SREBF1 TMBIM6 ST3GAL5 GP1BB AHCYL1 ADCY1 ARL6IP1 PEA15 CXXC5 NAP1L3 PLPP3 PTN RPL13A ITPR1 GPI ELAVL2 SRSF11 DDX17 ATN1 EGR1 GALNT2 RPL31 SERINC1 AMER2 MORF4L1 ANK3 NLK ARHGAP35 CLU NFIX HPCAL4 SEC61A1 SNRNP70 ERBB4 ABCA5 ATP1A1 KCNC2 ARHGAP5 SCG3 CBX6 RAP2A KIF5A VIM ANK1 TNIK MAF ANK2 FOXG1 SEPTIN7 BLTP1 TTC3 NCEH1 VAMP2 NTRK2 SERPINE2 DDAH1 TSPYL1 CTTN ELMO1 ATP6V1C1 CELF4 PSIP1 RPS24 RTN1 CLMN RAC1 CELF1 EFR3A RBM25 ZFAND5 GFOD1 RBM5 CNP NCAM1 LSAMP LMTK1 PPP2CA SPARC YWHAZ TTBK2 ZBTB7A OMG NUCKS1 PTMS BCAN CEND1 RAP1GAP SORT1 PTPRZ1 GJA1 PSAP PPFIBP1 GUK1 GABRA2 GRIN2A MFGE8 ADGRG1 HCN1 PPP3R1 SRRM3 SYN2 POU3F3 DTNA MBP CALM1 UBXN4 CAMK2N1 PEX5L SECISBP2L MYO9B CALR IPCEF1 GAS7 RPL18 RPS20 PNMA8B RPL37 DENND3 NACC2 POGZ TSPAN3 EDNRB HAPLN4 MEF2C MXRA7 RC3H1 STMN2 ENPP2 RPS23 RPL3 NUCB1 CPSF1 RNF13 RNASEK C6orf62 GPBP1 HSP90AB1 BTF3L4 CKMT1B ENO2 APOD UPF2 QDPR CCNI NFATC4 SCD5 APLP1 KIF1A PLCB1 PTPRF TUBA1A SLC44A1 NUDT3 CTSD SLC39A12 TTYH2 PRUNE2 YWHAH RIMS3 EIF4A2 RAD21 PRKAR1B LIFR ACTR1A CWF19L2 JUND VSIR RPL10A DNAJC6 DDIT4 VWA5B2 GSTM2 DST NDRG3 CDC42SE2 UBB UBA52 TSPYL4 CTBP1 SPARCL1 OXR1 RNF220 GLUL JPH3 RPS6 PBXIP1 CPE ASPNAT PGK1 CACNB1 VWA1 FNBP1 SLC2A4RG GPX3 TMEM144 PRRT2 NACA PREX2 KIDINS220 CAMTA2 EEF1D ITM2C ARF1 ZNF536 PRNP CLDN11 CHL1 STIP1 ENAH CDKN1C PRKCE MICALL2 RPLP2 ENC1 SELENOP HNRNPA2B1 MIB2 TMT1A SPOCK3 NRXN3 DKK3 COX6B1 LRRC8A ZFYVE16 SYNGR1 MAN2A2 LPGAT1 STMN4 YWHAB KCNT1 SNAP91 SYT11 TOX2 AGT SYNPO CLDN10 GNAS ARL8B SGTA ZC3H13 LRP1 SLC6A8 CLASP2 PDE4A KIF1B LUC7L3 MBOAT7 PALM SQSTM1 BAG4 HMGB1 KIAA0930 CTNNB1 WLS SREK1 PRKACB SCD WASHC1 ANKS1B STMN1 EPB41L1 DYNLL2 RAPGEF5 TUBA4A SGK1 ANKRD12 GABRA1 PRRC2C TTYH1 CPEB4 RPS21 PJA2 MRFAP1 ATP2A2 GSN CAP2 TCF4 ARLN ZNF652 PAQR8 PYGB RBFOX1 NRXN1 SLC24A2 CADPS ST6GALNAC6 B4GALT6 MAP1B RTN4 APLP2 GRIA2 NEFM PIK3R1 ACSL3 NDRG4 TSPOAP1 NRGN GAD1 ATP6V1B2 CMIP COLGALT2 ANXA6 GABRB2 NCOA7 GRK3 RPH3A PNISR ACSL6 ACTG1 SPTB MAPT GPR37L1 SRRM2 PPP2R5D UBC DAAM1 EEF1A1 TNPO2 C21orf91 OPALIN TRIO RHPN1 ITM2A MT2A SYNE1 PPP1R2 GPT2 ELAVL3 KLK6 CHN1 SRSF5 PREX1 RPL19 GNB1 BRD4 WBP2 RETREG2 TYRO3 GNAO1 PBX1 FAM133B PRPF38B PEBP1 SELENOI FYN ABAT RPL4 RAB6B SUN1 SYNJ2 LARP6 IRF2BP2 PPP2R1A RPL11 SDC2 SELENOW SORL1 MAP4K5 ATP6V0A1 ROCK2 CDC42EP4 PDS5B FEZ1 MTUS1 KIF3A SFXN5 GOLGA8B CAMK2N2 MAP1LC3B EFEMP1 ARHGEF7 NRBP2 PPP2R5C ADCYAP1R1 MAP1A RPL23A HILPDA INTS11 FAIM2 TXNIP VAPA ATP2B2 YWHAG PFKP BNIP3 LTBP3 MAP7D2 PPP1R12A PRKCB GABRG2 RBMX EVI2A KLC1 VCAN ADGRB1 DNER MARCKS CPLX2 ARHGAP21 ZBTB18 CAMTA1 GRINA SESN3 SCARA3 LMO4 SRSF7 LMBRD1 SLC25A23 SLC1A2 ZNF704 ZEB2 NEFH NPDC1 GPM6A CDC50A WSB2 ZNF483 SLC48A1 FAM53B NAP1L2 KIF3C CALM3 BASP1 NEFL SOX10 OCIAD1 LHPP SCN2A APP ADD2 EIF1 SNU13 UBE2Z KBTBD6 FAM107B ANLN CNTNAP2 IL1RAP WDR6 RBM4 CCP110 AMIGO1 MAP2K1 LIPE LAMP2 SNX10 CREG2 SEPTIN5 OGA RCAN2 CERK NCS1 CAMK2A SLC6A11 DPYSL2 SNPH BBS2 CLTC ELAVL4 RGS11 ANOS1 RORA NPEPL1 PTMA HGF METRN PPP3CA EEF1A2 GNAQ ARHGDIA PFDN5 MAPK1 CA2 TMEM94 ATP5MC1 BMERB1 TNFRSF25 TF GAP43 PILRB SPOCK1 YEATS2 H3-3B SIRPA AP2B1 GAD2 ATP8A1 GRIK2 HSP90AA1 CD9 ITM2B SOX9 TIMP2 CORO6 CADM2 REEP5 NOVA1 CACNA1C TMEM248 S1PR1 NR1D1 RPL12 RTN3 CALM2 GRM3 STMN3 RASD1 TPPP SPP1 CYFIP2 DNM3 SLC4A4 FAM217B PACSIN1 ID4 CELF2 GNAL MAP2 EIF1AX PLSCR4 ZDHHC20 CAMK2B TNK2 YPEL3 KCNA2 SLC5A3 HIP1R GOLGA8A SPTAN1 MOG SLC45A4 MT3 RPL14 BMPR2 KHDRBS3 TUBB4B TMSB4X TPD52L1 MAN2C1 TSC22D1 AQP4 MYCBP2 ARPC4 RPL26 GPM6B CD46 RPRD1A PTGDS LGI4 TLE5 STXBP1 PXK PRKACA AGAP1 RGMA CLK1 BAIAP2 NUDT4 CPEB3 RGS4 CIRBP SRRM1 ACAP3 EPN1 FAM131B MATR3 PLCL1 ACTB SLC2A13 RGS12 PDE8A LRIG1 GLUD1 KIF5C TPI1 NUAK1 ETS2 IL6ST NME7 IDS B2M NTM ARFGAP1 FTH1 F3 SNAP25 PSD3 ATP1B2 ZBTB16 TMOD2 SLC44A2 SEZ6L2 PABPN1 HHIP RHOB GPRC5B THY1 ATP9A CERS1 HNRNPDL INF2 ARPP19 SYT1 RPL37A GATM H3-3A SLC1A3 MTA1 TERF2IP SLC31A2 HSPA1A FRRS1L NCOR1 SOX2 RPS27A SLC6A1 CNDP1 GPR37 PUM1 ADIPOR2 STAT1 CLSTN1 PLP1 KCNQ2 PDP1 CLDND1 DDB1 NCKAP1 GPC1 DDX6 PTK2 SEL1L AAK1 MTURN PON2 APC2 DNM1 SHTN1 MVB12B H1-10 WSB1 ATP1B1

Column: pone.0324689.s013.xlsx-Glutamatergic_neuron-Unnamed_5; pone.0324689.s013.xlsx-Glutamatergic_neuron-Unnamed_6; pone.0324689.s014.xlsx-Glutamatergic_neuron-Supplementary_table_7_The_predicted_microRNA_targeting_the_408_genes_in_the_four_quadrants_of_all_cell_types
Genes (93): MYEF2 EPS15 ANKZF1 HCN1 RPL37 NCAM2 CREBRF ANKRD11 EIF1AX GUCY1A2 OXR1 CLK4 TMOD2 NEFL JPT1 MAP7D2 BAIAP2 UBE2K PDP1 XRRA1 PSD3 DDX17 CNTN1 TSC2 ATF6B RHPN1 TMEM67 BRD4 N4BP2L2 HSP90AA1 EXOC7 KIF3A DIP2A RPL30 SESN3 DPYSL2 HNRNPA2B1 CIRBP SCD5 STXBP1 BTBD3 PSIP1 MBNL1 KCNJ3 MYT1L SLC38A1 UQCRB CHIC1 MEF2A TMTC1 SRSF7 SKIL NEGR1 EME2 AKT2 UBQLN2 MAP9 GNAQ CEP164 HNRNPA3 UBA52 NCOA7 RIC3 CACNA1G KIAA0408 TRIM2 RLIM TRHDE RBM39 TBL1XR1 CPEB3 RCAN2 FNBP4 PPP2CA ARHGDIA PPIG ATP6V1C1 PRKAR2B RPS3A SUGP2 NAP1L2 PEX5L GRINA SRSF5 SPRED1 RPS15A KIF1A NECAB1 RPL13A RBFOX1 NUCKS1 ATP2B2 KCNV1

Column: pone.0324689.s013.xlsx-GABAergic_interneuron-ensembl_gene_id; pone.0324689.s013.xlsx-GABAergic_interneuron-hgnc_symbol; pone.0324689.s014.xlsx-GABAergic_interneuron-Gene
Genes (130): SYT16 CITED2 CPEB3 ROCK2 NREP ST13 HYCC2 PLD5 AMIGO1 MEF2C GNG4 GPRC5B IRF2BP2 NEFL RYBP PDE4D KPNA5 ATP2A2 CELF2 MTURN GOT1 PLCXD3 CALN1 NUCKS1 FOXN3 CCDC50 FBXL17 EPB41L1 BAIAP2 ARLN CCNI TENM3 CBX5 SUGT1 PITPNC1 GSK3B LASP1 VAMP2 KLC1 TMEM167A UBE2L3 ATXN7L3B RB1CC1 DPYSL2 PTGES3 ANKRD12 DCUN1D4 KCNJ3 RPRD1A RLIM RETREG2 SLC6A1 EIF3J MAP7D2 ZNF770 MTPN MAFB KBTBD6 SRSF7 AMER2 FAM217B SPTBN1 YTHDF3 LANCL3 NAP1L5 GNB1 CXCL14 TERF2IP GAD2 NRIP1 GPRIN3 PIK3CA AKAP12 CHST15 PSIP1 SYNGR1 SLC6A8 SV2A SESN3 NR2F2 UBA52 AEBP2 FAIM2 ZMAT3 KIF1A KIF3A PKIA PEA15 VAPA GABRA1 ELAVL1 APBA1 RBFOX3 PCDH10 DIP2A SECISBP2L CACNG2 HIBCH SYN2 TFAM GNAQ HNRNPA3 ZNF704 MAF B4GALT6 RBFOX1 CDS1 PAPOLA MAP9 FBXO22 ENAH NEFM SEL1L CALM1 SNAP91 ANK1 HCN1 TMEM106B CYFIP2 PDP1 CAMTA1 KCTD16 GNAL CIRBP ENSA TIMP2 STMN2 AFF2 RGS7BP SELENOW

Column: pone.0324689.s013.xlsx-Astrocyte-ensembl_gene_id; pone.0324689.s013.xlsx-Astrocyte-hgnc_symbol; pone.0324689.s014.xlsx-Astrocyte-Gene
Genes (94): APLP2 VSIR EDNRB SEC63 BBS2 SCAMP1 TMSB4X GAN RPL13A CNP GLIS3 SHTN1 PHLPP1 ABLIM1 XAF1 LRIG1 NOVA1 CACNA1A FKBP5 ARMC1 EIF1 PNISR ZNRF3 SLC39A12 HILPDA PDIA3 AFF1 PRP4K EFEMP1 CDK9 GADD45B PLPP3 SPOCK1 SLC23A2 SCD5 NTRK2 NEBL PPP1R3C FXYD1 FOXG1 MTDH GRINA ANK3 MOBP HSPH1 RNASEK PCLO ANXA11 ATP2B1 UQCRB MBP SLC2A4RG SOX9 MT2A TUBB2B TRPS1 GPR37L1 ITM2B COLGALT2 TMBIM6 FOXO1 SLC20A1 DDR2 GASK1B TENT2 MAGI2 FASN TTLL7 KCNN3 SLC24A4 TIMP3 AQP4 SLC44A1 RAD21 DDX17 PXK SRRM1 HNRNPA3 ENSA RBM25 APP ATG4B ACTB TMED7 PTCHD1 DOCK7 ARID1B CDC42EP4 ITPR2 ARL6IP5 MKNK2 HSP90B1 TLR4 SLC7A11

Column: pone.0324689.s013.xlsx-Oligodendrocyte-ensembl_gene_id; pone.0324689.s013.xlsx-Oligodendrocyte-hgnc_symbol
Genes (134): ACAP2 NEFL ZNF33A TMT1A RAPGEF6 CRYBG3 MAU2 CREBRF SEPTIN8 YWHAH CACUL1 ZNF208 ACER3 SPOCK1 TMC7 SLC35F5 ZNF667 STXBP1 ZNF226 MAP7 CD55 HGSNAT TTLL7 APC WBP2 PDE4B EVI2A SECISBP2L PHKB DTWD1 KIF1B PEA15 SLC12A2 FA2H DSEL BAZ1B ENOSF1 XRRA1 RNASEH2B ANLN PMP22 SVEP1 ADAMTS18 GATAD1 PNISR MYSM1 RPL15 NFIX CARF TBC1D15 HDAC8 ZCCHC24 QKI FOLH1 HSD17B12 HBS1L WASHC1 PPFIBP1 EGLN3 ATG2B CLN5 RBM39 SERINC5 ZNF493 PCDH10 SNAP25 ZNF608 DST CMC2 COLGALT2 SLC25A27 LRCH3 IFT80 FNTA CNPY2 RAPGEF5 AMER2 LRP2 TMEM59 ASPH ENPP2 SDCCAG8 ANGEL2 GOLGB1 TJAP1 MON2 KLHL42 PXK FAM124A GPBP1 SLCO1A2 PICALM BRD4 ARL17A DIP2A CCDC14 C9orf72 USP9X SLC48A1 RALGAPA1 PDCD6IP NLGN1 RPS19 CD47 ADAMTS1 YME1L1 GREM1 C1GALT1 HIP1R BEST1 TOB2 NUCKS1 SLC44A1 ALDH3A2 GRIN2A MBNL2 MYEF2 MAGI2 TMEFF2 PCNX4 ADAM22 SLC38A1 SARAF ZC3H13 TTC3 SPARC NHLRC3 APP NECTIN3 SLC25A37 BBX KHDRBS1 DLG1 LRP6

Column: pone.0324689.s013.xlsx-OPC-ensembl_gene_id; pone.0324689.s013.xlsx-OPC-hgnc_symbol; pone.0324689.s014.xlsx-OPC-Gene
Genes (6): TRIO IL1RAP CIRBP NEFL NOVA1 MARCKS

Column: pone.0324689.s014.xlsx-Oligodendrocyte-Gene
Genes (133): ZC3H13 SLC25A27 QKI ALDH3A2 KLHL42 HSD17B12 FA2H TMEM59 ENPP2 ADAMTS18 NFIX CCDC14 SLC12A2 LRP2 NUCKS1 SVEP1 DSEL PHKB CREBRF APP ZNF208 DST YME1L1 ZNF608 CACUL1 ASPH RPL15 USP9X HDAC8 TMT1A MAGI2 MON2 MYEF2 HBS1L PMP22 SLC48A1 SDCCAG8 CMC2 GATAD1 ENOSF1 CNPY2 PCNX4 LRP6 NEFL BEST1 CD55 SLC25A37 PICALM DIP2A SLC44A1 RAPGEF6 CARF PXK LRCH3 CRYBG3 ADAMTS1 RNASEH2B GREM1 SNAP25 SLC35F5 GOLGB1 ANGEL2 PDE4B ZNF33A EVI2A TTLL7 ACER3 RPS19 SLC38A1 NECTIN3 NHLRC3 APC BBX C1GALT1 DTWD1 ANLN FAM124A COLGALT2 ATG2B GRIN2A HGSNAT SPOCK1 MAU2 SARAF PCDH10 MBNL2 CD47 TMEFF2 RAPGEF5 ACAP2 TTC3 ZNF667 TBC1D15 AMER2 DLG1 ARL17A SPARC IFT80 SLCO1A2 TJAP1 C9orf72 KIF1B MAP7 PNISR ZNF226 TMC7 WBP2 MYSM1 RBM39 ADAM22 FOLH1 SECISBP2L SERINC5 EGLN3 BAZ1B HIP1R BRD4 FNTA CLN5 ZCCHC24 KHDRBS1 YWHAH PEA15 RALGAPA1 ZNF493 NLGN1 TOB2 SEPTIN8 STXBP1 GPBP1 PPFIBP1 PDCD6IP XRRA1

Column: pone.0324689.s015.xlsx-Quadrant1_Annotation-Unnamed_1
Genes (98): SARAF DLG1 PCNX4 LRCH3 GPR37L1 SLC48A1 ASPH EVI2A RBM39 SEPTIN8 ITPR2 CD47 CDC42EP4 ARL17A ARL6IP5 CACUL1 TMEM59 SLC38A1 DDX17 RPS19 BBS2 SLC23A2 SLC25A37 MYSM1 RALGAPA1 UQCRB HDAC8 HSP90B1 SCAMP1 APP SUGP2 MON2 SLC35F5 SPARC CNPY2 FOLH1 GATAD1 NHLRC3 N4BP2L2 CARF PDCD6IP SLC2A4RG GREM1 DTWD1 PICALM CCDC14 ANK3 HGSNAT LRIG1 ZNF226 KLHL42 CACNA1A MAU2 HBS1L GPBP1 EXOC7 DSEL SEC63 CLN5 ATG2B TRIO SLC25A27 NTRK2 PCDH10 TMBIM6 FNBP4 SCD5 PLPP3 RPL30 RAD21 MTDH ANGEL2 SRSF5 SRRM1 PHLPP1 ARMC1 FNTA FXYD1 ITM2B ACTB ZNRF3 TIMP3 SLC39A12 ZNF493 TMED7 SPOCK1 USP9X PPFIBP1 TMSB4X HNRNPA2B1 TMEFF2 RPL15 PXK PDIA3 MYEF2 PMP22 CMC2 RNASEH2B

Column: pone.0324689.s015.xlsx-Quadrant2_Annotation-original_id
Genes (98): NLGN1 EFEMP1 YME1L1 MAGI2 HBS1L CLN5 SERINC5 NOVA1 EGLN3 PDE4B ADAMTS18 APLP2 CACNA1G UQCRB CD55 COLGALT2 SLC12A2 SHTN1 ALDH3A2 GASK1B ATF6B BEST1 EME2 FASN C1GALT1 HIP1R GRIN2A VSIR TJAP1 PDCD6IP LRP6 DIP2A AKT2 SLCO1A2 FAM124A ACER3 TSC2 ENOSF1 RNASEK RPS15A CNP DLG1 HSD17B12 XRRA1 HDAC8 CLK4 RHPN1 GREM1 ADAMTS1 WBP2 GRINA ATG4B TMEM67 ZNF33A ADAM22 TENT2 SRSF7 RPS3A RPL37 SLC44A1 IFT80 TMC7 RBM25 TUBB2B SLC20A1 SDCCAG8 MT2A ENPP2 EIF1 HSP90B1 APP PCLO ZNF667 CIRBP MOBP C9orf72 FOXG1 SVEP1 CEP164 EDNRB TTLL7 ZNF493 TBC1D15 KHDRBS1 ZNF208 ASPH MBP ACAP2 AQP4 PHKB RPL13A CDK9 ANKZF1 ATP2B1 RIC3 IL1RAP NECTIN3 RAPGEF6

Column: pone.0324689.s015.xlsx-Quadrant3_Annotation-original_id
Genes (110): NEFM CAMTA1 MAFB PSIP1 PKIA CHST15 RLIM UBE2L3 ANKRD11 TOB2 BRD4 WASHC1 HCN1 PEA15 MAF PTGES3 APBA1 MARCKS GPRC5B YWHAH ZMAT3 UBA52 CELF2 ST13 HIBCH MAP9 TRPS1 ANXA11 GAN GNG4 CRYBG3 AFF2 KIF1B MTURN ZCCHC24 MAP7D2 CPEB3 KIF3A NREP CYFIP2 CITED2 CCDC50 PCDH10 ATP2B2 CALM1 DCUN1D4 ARID1B NAP1L5 SUGT1 ROCK2 KIAA0408 KIF1A BAIAP2 MBNL2 SYT16 ZNF770 DDR2 MTPN ARHGDIA AMIGO1 TMEM167A IRF2BP2 SELENOW ZNF704 PLD5 JPT1 ENAH FOXO1 GSK3B GNB1 PITPNC1 NR2F2 RBFOX1 TERF2IP VAPA TENM3 ENSA GOT1 GABRA1 RPRD1A SLC6A8 CALN1 PAPOLA TFAM NRIP1 CBX5 GLIS3 HYCC2 RAPGEF5 PIK3CA RYBP FAM217B TIMP2 ANKRD12 GPRIN3 FA2H LANCL3 FKBP5 FBXO22 STMN2 QKI ELAVL1 AKAP12 ARLN AMER2 PRP4K FAIM2 RGS7BP ATXN7L3B FOXN3

Column: pone.0324689.s015.xlsx-Quadrant4_Annotation-original_id
Genes (130): KBTBD6 PPP1R3C NAP1L2 HLA-DQB1 YTHDF3 DOCK7 PTCHD1 SLC7A11 SCD5 MKNK2 PEA15 BRD4 SPTBN1 UBE2K KPNA5 RB1CC1 MAGI2 PPIG EIF3J SNAP25 CDS1 FOXN3 TRIM2 GNAQ RBFOX3 NCOA7 RLIM B4GALT6 AFF1 TTC3 KCNJ3 SNAP91 MAP7 GNAL APC HSPH1 SKIL LASP1 GPRIN3 LRP2 GUCY1A2 NEFL ELL2 HCN1 ATP2A2 NFIX PRKAR2B BBX MEF2C SLC24A4 CREBRF PNISR MEF2A HILPDA UBQLN2 RETREG2 KCNN3 ZNF608 TTLL7 DDX17 TMTC1 RCAN2 ENSA BTBD3 STXBP1 TMEM106B GADD45B RGS16 ABLIM1 ANLN EPS15 CXCL14 CPEB3 CACNG2 DST MAP9 SYN2 OXR1 PPP2CA HSP90AA1 PDP1 DPYSL2 SLC6A1 TMOD2 XAF1 AEBP2 SESN3 TBL1XR1 SLC38A1 NECAB1 ATP6V1C1 TMT1A MYT1L FBXL17 PDE4D SOX9 PLD5 VAMP2 CNTN1 NEGR1 GOLGB1 PLCXD3 AMER2 EIF1AX TLR4 MBNL1 PSD3 GAD2 SYNGR1 KCTD16 SPRED1 KIF3A DCUN1D4 ANK1 SEL1L NEBL HNRNPA3 KLC1 KCNV1 CCNI BAZ1B EPB41L1 CHIC1 SV2A TRHDE PEX5L NUCKS1 SECISBP2L ZC3H13 NCAM2

Column: pone.0324689.s016.xlsx-Sheet1-Supplementary_table_9_The_267_identified_risk_genes_in_DisGeNET_and_BioKA_databases_and_GWAS_catalogue
Genes (267): SRSF7 TFAM SPRED1 TSC2 DTWD1 RB1CC1 CITED2 SOX9 UBA52 DIP2A LRP2 CNTN1 FBXL17 BTBD3 HNRNPA3 GPRIN3 UBE2K TBL1XR1 PTGES3 APBA1 SKIL PRKAR2B PLPP3 LRP6 DPYSL2 SPARC PTCHD1 TRIM2 KLC1 RAD21 NOVA1 ANKRD11 YTHDF3 EPB41L1 RBFOX1 SPTBN1 SLC6A8 HLA-DQB1 SLC2A4RG RBFOX3 SYNGR1 SNAP91 CYFIP2 APP ZNF208 NEFM KCNN3 AKAP12 TUBB2B CBX5 ATP2A2 SCD5 NFIX ZNF608 ADAM22 GLIS3 ARL6IP5 TMED7 GNAL PMP22 NEGR1 CREBRF NTRK2 ITPR2 NCAM2 PICALM PCLO FA2H TIMP2 ZNF493 CALM1 GNB1 GPRC5B USP9X TLR4 APC ROCK2 CDK9 CACNA1G CARF MARCKS CD55 VAMP2 SLC12A2 ADAMTS18 FOLH1 SLC25A27 ANKRD12 SLC38A1 SLC25A37 SRSF5 RPS19 UQCRB ENAH SLC6A1 PCDH10 EGLN3 AMIGO1 RLIM TMEM59 SLC7A11 FKBP5 PDIA3 AFF2 SV2A ZNF704 GAN GRIN2A ABLIM1 QKI NEFL SYT16 PPP1R3C TERF2IP RPS15A GRINA SLC23A2 HNRNPA2B1 PPIG MBP MT2A STMN2 ARLN PDE4B YWHAH FASN GPR37L1 AFF1 MBNL1 GUCY1A2 TENM3 CLN5 GABRA1 GNAQ MTDH FAIM2 BBS2 DST TRPS1 HIP1R PSIP1 AKT2 PDE4D TIMP3 RIC3 NUCKS1 VSIR HSPH1 GREM1 TMBIM6 KCNJ3 RAPGEF5 HSP90B1 PSD3 BEST1 MAP7 BAIAP2 DLG1 NAP1L2 ANLN COLGALT2 MYT1L IL1RAP DSEL PPP2CA NHLRC3 ITM2B KIF1A SYN2 IRF2BP2 TMEFF2 UBE2L3 ELAVL1 C9orf72 ANXA11 GSK3B HSP90AA1 KIF1B ATG4B APLP2 DOCK7 SUGT1 KHDRBS1 KCTD16 MAF MBNL2 ZMAT3 NLGN1 WBP2 SPOCK1 EIF1 ST13 BAZ1B FOXN3 GAD2 SLC24A4 HSD17B12 EDNRB CACNA1A STXBP1 RPL37 LASP1 SEL1L CIRBP ADAMTS1 ANK3 UBQLN2 CNP MAP9 OXR1 MAFB PDP1 ENPP2 B4GALT6 CAMTA1 MOBP SDCCAG8 CELF2 PAPOLA CDC42EP4 NAP1L5 AQP4 TRIO HDAC8 CALN1 HBS1L ARID1B MEF2A PEA15 NRIP1 BRD4 FOXO1 VAPA SEPTIN8 RAPGEF6 WASHC1 RPS3A TMTC1 SESN3 NREP CACNG2 PEX5L C1GALT1 SLCO1A2 MEF2C EFEMP1 MAU2 PIK3CA KCNV1 FXYD1 PHLPP1 RPL15 CD47 ATP2B2 PLCXD3 FOXG1 SVEP1 ACTB CACUL1 RETREG2 BBX HCN1 MAGI2 SELENOW ANK1 TMEM106B SNAP25

Column: pone.0324689.s017.xlsx-Supplementary_table_10_3-Supplementary_table_10_3_The_141_genes_retrieved_from_4_quadrants_but_are_not_assigned_to_disease_risk_genes
Genes (141): SLC39A12 RNASEK TMEM167A TRHDE DDR2 RBM39 FAM217B CCDC14 HGSNAT MTURN MTPN ZCCHC24 TTC3 CCDC50 ZNRF3 NEBL NECAB1 GNG4 GOLGB1 GASK1B CDS1 FAM124A RNASEH2B PDCD6IP MON2 EXOC7 LANCL3 ATP6V1C1 TMSB4X XRRA1 SRRM1 TMOD2 TMC7 AMER2 EIF3J XAF1 ATG2B PNISR CXCL14 LRIG1 HILPDA TTLL7 DDX17 ARL17A TENT2 FNTA ZNF770 SEC63 FBXO22 SUGP2 RPRD1A SARAF CEP164 ENSA ARMC1 HIBCH JPT1 TBC1D15 NCAPD2 FNBP4 N4BP2L2 PITPNC1 EME2 SLC1A2 GADD45B ACER3 RHPN1 SCAMP1 GPBP1 RYBP ATF6B SECISBP2L SHTN1 MYEF2 ARHGDIA ALDH3A2 DCUN1D4 KBTBD6 PPFIBP1 SLC48A1 RPL13A PKIA LRCH3 RGS16 EPS15 RPL30 TJAP1 TOB2 MYSM1 ASPH PXK RGS7BP CCNI CPEB3 CMC2 PLD5 EIF1AX GATAD1 NECTIN3 ZC3H13 RALGAPA1 CHST15 CLK4 TMEM67 KIF3A IFT80 SLC35F5 EVI2A PRP4K RBM25 NR2F2 ZNF667 KIAA0408 GOT1 CHIC1 NCOA7 ZNF33A ACAP2 ATP2B1 MKNK2 ANGEL2 MAP7D2 YME1L1 HYCC2 ATXN7L3B TMT1A PCNX4 KPNA5 ZNF226 SLC20A1 RCAN2 ANKZF1 SLC44A1 ELL2 ENOSF1 PHKB CRYBG3 CNPY2 AEBP2 KLHL42 SERINC5
